Gene lists read by software from the paper's tables and supplementary files (Rummagene). Names were converted to human gene symbols, whatever the organism studied; row order is not kept.

Genes (2071): AAK1, AARSD1, ABCA2, ABCA3, ABCB6, ABCF1, ABHD14B, ABHD17B, ABI2, ABL2, ABLIM1, ABLIM2, ABLIM3, ABR, ACACA, ACAP2, ACBD3, ACIN1, ACLY, ACOT7, ACSL3, ACSS2, ACTA1, ACTA2, ACTG2, ACTR3, ADAM22, ADAR, ADCY5, ADCY6, ADD1, ADD2, ADD3, ADGRA1, ADGRB1, ADGRB3, ADGRL1, AFAP1, AFAP1L2, AGAP1, AGAP2, AGPS, AHCYL1, AHCYL2, AHNAK, AHNAK2, AHSA1, AIDA, AIF1, AIP, AJM1, AK1, AK5, AKAP1, AKAP11, AKAP12, AKAP13, AKAP6, AKAP9, AKR1A1, AKR7A2, AKT1, AKT1S1, ALDH1L1, ALDH3A2, ALDH5A1, ALDH9A1, ALDOA, ALDOC, ALG3, ALKBH5, ALPL, ALS2, AMER2, AMIGO1, AMOT, AMPH, ANAPC1, ANK1, ANK2, ANK3, ANKIB1, ANKLE2, ANKRD13D, ANKRD17, ANKRD24, ANKS1A, ANKS1B, ANLN, ANO3, ANO6, ANTXR1, ANXA1, ANXA2, ANXA5, ANXA6, AP1G1, AP1S1, AP1S2, AP2A1, AP2A2, AP2B1, AP2M1, AP3B2, AP3D1, APBA1, APBA2, APC, APC2, APEH, API5, APIP, APLNR, APP, APRT, AQP1, AQP4, ARAP1, ARCN1, ARF4, ARFGAP1, ARFGAP2, ARFGAP3, ARFGEF2, ARFGEF3, ARGLU1, ARHGAP1, ARHGAP12, ARHGAP17, ARHGAP21, ARHGAP23, ARHGAP24, ARHGAP32, ARHGAP33, ARHGAP35, ARHGAP39, ARHGAP5, ARHGAP9, ARHGDIA, ARHGEF1, ARHGEF11, ARHGEF12, ARHGEF17, ARHGEF2, ARHGEF37, ARHGEF4, ARHGEF6, ARHGEF9, ARID1A, ARID1B, ARMC1, ARMC10, ARPP19, ARPP21, ARVCF, ASAP1, ASAP2, ASCC3, ASMTL, ASTN1, ATAT1, ATF2, ATG2A, ATG2B, ATG4B, ATG9A, ATIC, ATL1, ATL2, ATN1, ATP13A3, ATP1A1, ATP1A2, ATP1A3, ATP2A2, ATP2B1, ATP2B2, ATP2B4, ATP5F1A, ATP5F1B, ATP6AP1, ATP6V0D1, ATP6V1A, ATP6V1B2, ATP6V1H, ATP8A1, ATP8A2, ATRX, ATXN1, ATXN2, ATXN2L, AXIN2, BAD, BAG3, BAG6, BAIAP2, BAIAP3, BASP1, BAZ1B, BCAM, BCAN, BCAR3, BCAS1, BCAS3, BCL2L13, BCL2L2, BCL7B, BCL7C, BCL9, BCLAF1, BCR, BEGAIN, BIN1, BIN2, BIRC2, BLOC1S3, BLTP1, BLTP3B, BLVRA, BMPR2, BORCS5, BORCS6, BPTF, BRAF, BRAP, BRD3, BRD8, BRSK1, BRSK2, BSCL2, BSN, BTBD8, BUD13, C11orf58, C1orf198, C2CD2, C2CD2L, C2CD5, C3AR1, CA2, CAAP1, CACNA1A, CACNA1B, CACNA1C, CACNA1E, CACNB1, CACNB2, CACNB4, CACNG7, CACNG8, CADM1, CADPS, CADPS2, CALD1, CAMK1D, CAMK2A, CAMK2B, CAMK2D, CAMK2G, CAMK4, CAMKK1, CAMKK2, CAMKV, CAMSAP1, CAMSAP2, CAMSAP3, CAND1, CANX, CAP1, CAP2, CAPG, CAPN1, CAPN5, CAPS, CAPZB, CARHSP1, CARMIL1, CARMIL2, CARS1, CARTPT, CASK, CASKIN1, CASKIN2, CAST, CAVIN1, CAVIN2, CAVIN3, CBARP, CBR1, CC2D1A, CC2D1B, CCAR2, CCDC136, CCDC158, CCDC6, CCDC86, CCDC88A, CCDC9, CCDC92, CCKBR, CCM2, CCNL1, CCNL2, CCNY, CCNYL1, CCP110, CCSER2, CCT3, CCT6A, CD6, CD81, CDC16, CDC23, CDC42BPA, CDC42EP1, CDC42EP2, CDC42EP4, CDCA2, CDH10, CDH11, CDH20, CDH22, CDH6, CDH8, CDH9, CDK11A, CDK11B, CDK13, CDK16, CDK17, CDK18, CDK5R1, CDK5RAP3, CDK7, CDKL5, CDKN1B, CDKN2AIP, CDS1, CDS2, CELSR2, CEND1, CEP170, CEP170B, CEP41, CEPT1, CERS4, CFL1, CGNL1, CHAMP1, CHGA, CHGB, CHMP2A, CHMP2B, CHMP7, CHRM1, CIAPIN1, CIC, CIT, CKAP5, CKB, CLASP1, CLASP2, CLASRP, CLCC1, CLCN2, CLCN6, CLDN10, CLDN11, CLDN12, CLDN23, CLEC2L, CLIC4, CLIP1, CLIP2, CLIP3, CLIP4, CLMN, CLNS1A, CLRN2, CLTA, CLTC, CNDP2, CNGA3, CNKSR2, CNKSR3, CNN3, CNNM1, CNOT12, CNOT4, CNP, CNRIP1, CNTNAP1, CNTNAP2, COASY, COG1, COPA, COPB2, COPS3, CPEB3, CPNE3, CPNE5, CPNE6, CPNE7, CPSF4, CPSF7, CRACDL, CRIP2, CRK, CRKL, CRMP1, CROCC, CRYAB, CRYBG3, CRYL1, CSDE1, CSNK1D, CSNK2A2, CSRP1, CST3, CTNNA1, CTNNA2, CTNNA3, CTNNB1, CTNND1, CTNND2, CTPS1, CTR9, CTTN, CTTNBP2NL, CUL4A, CUL4B, CYB5R3, CYBRD1, CYC1, CYFIP1, CYFIP2, CYLD, CZIB, DAAM2, DAB2IP, DACT3, DAG1, DAP, DARS1, DBN1, DBNL, DBT, DCAF1, DCAF10, DCAF5, DCAF6, DCAF8, DCLK1, DCLK2, DCTN1, DCTN2, DCX, DDI2, DDN, DDX1, DDX24, DDX3X, DDX42, DDX51, DECR2, DENND2A, DENND4A, DENND4B, DENND4C, DENND5A, DENR, DES, DESI1, DGKI, DHX16, DHX29, DHX30, DHX9, DIDO1, DIP2A, DIP2B, DIS3L, DIXDC1, DLG1, DLG2, DLG3, DLG4, DLG5, DLGAP1, DLGAP2, DLGAP3, DLGAP4, DMD, DMTN, DMWD, DMXL1, DMXL2, DNAJA1, DNAJA4, DNAJB2, DNAJC5, DNAJC6, DNAL1, DNER, DNM1, DNM2, DNM3, DOC2B, DOCK1, DOCK10, DOCK11, DOCK2, DOCK3, DOCK4, DOCK5, DOCK7, DOCK9, DOK3, DPP10, DPYSL2, DPYSL3, DPYSL5, DRP2, DST, DSTN, DTD1, DTNA, DUS3L, DYNC1H1, DYNC1I1, DYNC1I2, DYNC1LI1, DYNC1LI2, DYNLL1, DYRK1A, EBAG9, EDC4, EEF1A1, EEF1A2, EEF1D, EEF2, EFHD2, EFNB3, EFR3A, EHBP1, EHD1, EHD2, EHD3, EHD4, EIF2B5, EIF3B, EIF3G, EIF3J, EIF4B, EIF4ENIF1, EIF4G2, EIF4G3, EIF5, EIF5B, ELAVL2, ELAVL4, ELF1, ELFN2, ELMO1, EMD, ENO1, ENO2, ENPP6, EPB41, EPB41L1, EPB41L2, EPB41L3, EPB41L4B, EPG5, EPHA5, EPHB2, EPM2AIP1, EPN1, EPN2, EPN3, EPRS1, EPS15, EPS15L1, ERBB4, ERBIN, ERC2, ERCC5, ERICH3, ERICH4, ERMN, ESYT1, ETFA, EVL, EXOC3, EZR, FAF1, FAF2, FAM110B, FAM114A2, FAM117B, FAM131B, FAM169A, FAM171A1, FAM171A2, FAM171B, FAM193A, FAM217B, FAM53B, FAM53C, FAM76B, FARP1, FASN, FAT3, FBXL20, FBXO2, FBXO4, FBXO41, FCHO2, FCHSD2, FERMT2, FEZ1, FGA, FGD1, FGF13, FGFR3, FHIP1B, FILIP1L, FKBP15, FKBP5, FLII, FLNA, FLNB, FLNC, FMN2, FMNL1, FMNL2, FN1, FNBP1, FNBP1L, FNDC3A, FOXJ3, FOXK1, FOXK2, FOXO1, FRMD4A, FRMD5, FRMD6, FRMD8, FRY, FSCN1, FSIP2, FUBP1, FUBP3, FUNDC1, FXR2, FXYD1, FXYD7, FYN, FYTTD1, G3BP1, G3BP2, GAB1, GAB2, GABBR2, GABRA1, GABRA3, GABRA4, GAP43, GAPDH, GAPVD1, GAREM1, GARNL3, GATAD2A, GATAD2B, GBF1, GDI1, GDI2, GFAP, GFPT1, GGA3, GGCT, GGT7, GIGYF2, GIT1, GIT2, GJA1, GLCCI1, GLRB, GLUD1, GLUL, GMFB, GMIP, GMPR2, GMPS, GNAI1, GNAO1, GNAS, GNB2, GNG12, GNG2, GNG3, GNL1, GNPDA1, GOLGA2, GORASP2, GOT1, GPALPP1, GPATCH8, GPCPD1, GPHN, GPI, GPM6B, GPN1, GPR37L1, GPRASP2, GPRIN1, GPRIN3, GPS1, GPS2, GPSM1, GRAMD2B, GRHPR, GRIA1, GRIN2A, GRIN2B, GRIN2D, GRIP1, GRIPAP1, GRM1, GRM5, GRM7, GSK3A, GSK3B, GSN, GSS, GSTM2, GSTO1, GSTP1, GTF3C2, GTF3C4, GTPBP1, GUCY1A2, GYPC, GYS1, HABP4, HBB, HBG2, HCFC1, HCLS1, HCN1, HCN2, HDAC4, HDAC5, HDAC7, HDGF, HDGFL3, HDLBP, HECTD4, HECW1, HECW2, HEPACAM, HERC1, HERC2, HGSNAT, HID1, HINT1, HIPK2, HK1, HLCS, HMGCLL1, HNRNPA1, HNRNPA2B1, HNRNPA3, HNRNPD, HNRNPH1, HNRNPH2, HNRNPH3, HNRNPU, HNRNPUL1, HOMER3, HOOK3, HPRT1, HS1BP3, HSD17B4, HSF1, HSP90AA1, HSPA12A, HSPA4, HSPA4L, HSPA8, HSPB1, HSPB6, HSPB8, HSPBP1, HSPD1, HSPH1, HTT, HUWE1, HYOU1, ICAM1, IFI16, IGF2R, IGSF11, IGSF9B, IKBKG, IL1RAP, ILDR2, ILF2, ILF3, IMPA1, IMPDH2, INA, INF2, INPP4B, INPPL1, IPCEF1, IQGAP2, IQSEC1, IQSEC2, IRAG1, IRF2BP1, IRF2BPL, IRS2, ISCU, ITFG2, ITGA5, ITGA6, ITM2C, ITPKB, ITPRID2, ITSN1, ITSN2, JAKMIP1, JAKMIP2, JAKMIP3, JCAD, JMY, JPH1, JPT1, JUP, KALRN, KANK1, KANK2, KANK3, KANSL1, KATNIP, KAZN, KBTBD11, KCNA2, KCNAB2, KCNB1, KCNC1, KCNC2, KCND2, KCNH1, KCNH7, KCNIP4, KCNJ4, KCNMA1, KCNN3, KCNQ2, KCNQ3, KCNQ5, KCTD12, KCTD16, KCTD7, KCTD8, KHSRP, KIAA0232, KIAA0513, KIAA1217, KIAA1549, KIAA1549L, KIAA1671, KIF13A, KIF13B, KIF1A, KIF1B, KIF1C, KIF21A, KIF21B, KIF2A, KIF3A, KIFAP3, KIFC2, KLC1, KLC2, KLC4, KLF3, KNDC1, KPNA3, KRABD5, KRI1, KRT13, KSR2, KTN1, KYAT3, L1CAM, LAMTOR1, LANCL1, LANCL2, LAP3, LARP1, LARP1B, LARP4, LARP7, LATS1, LDHB, LGALS1, LGALSL, LIMA1, LIMCH1, LIMK1, LINGO1, LIPE, LLGL1, LMNA, LMNB1, LMNB2, LMO7, LMTK3, LRATD1, LRATD2, LRFN2, LRFN4, LRP1, LRP4, LRRC20, LRRC47, LRRC4B, LRRC7, LRRC8A, LRRFIP1, LRRFIP2, LRRTM4, LRWD1, LSM12, LSM14A, LURAP1, LYSMD2, LYST, M6PR, MACF1, MACROH2A1, MADD, MAG, MAGI2, MAGI3, MAOB, MAP1A, MAP1B, MAP1S, MAP2, MAP2K1, MAP2K4, MAP3K10, MAP3K2, MAP3K5, MAP3K7, MAP3K8, MAP3K9, MAP4, MAP4K2, MAP4K4, MAP6, MAP6D1, MAP7, MAP7D1, MAPK4, MAPK8IP1, MAPK8IP2, MAPK8IP3, MAPRE3, MAPT, MARCKS, MARCKSL1, MARF1, MARK1, MARK3, MARK4, MAST1, MAST2, MAST3, MAST4, MATK, MB21D2, MBOAT7, MBP, MCC, MCF2L, MCMBP, MCOLN1, MCRIP1, MCTP1, MDC1, MDH1, MDH2, MDP1, MECP2, MED1, MEF2A, MEF2C, MEPCE, MET, METTL13, METTL26, MFAP1, MFAP3L, MFF, MGLL, MGRN1, MIA2, MICAL1, MICAL3, MICALL2, MID1, MIEF1, MINK1, MIOS, MLC1, MLF2, MLIP, MMACHC, MOB1B, MOB3B, MOCS2, MON2, MPDZ, MPP2, MPP3, MPP7, MPRIP, MPST, MRTFA, MRTFB, MS4A7, MSL1, MSL3, MSN, MT1X, MTA1, MTCH1, MTCL2, MTDH, MTFR1L, MTHFD1, MTMR1, MTMR3, MTMR9, MTOR, MTSS2, MTX3, MUC16, MUC5B, MVB12B, MVP, MYADM, MYBBP1A, MYCBP2, MYEF2, MYH10, MYH11, MYH14, MYH7B, MYL11, MYL12A, MYL12B, MYLK, MYO18A, MYO5A, MYO6, MYO9B, MYRIP, NAB2, NAGK, NANS, NAP1L1, NAP1L4, NAP1L5, NAPA, NAPG, NAV1, NAV2, NAXD, NBEA, NCAM1, NCDN, NCK1, NCK2, NCKIPSD, NCOA2, NCOA7, NCOR1, NCOR2, NDEL1, NDRG1, NDRG2, NDRG3, NDRG4, NEBL, NECAB1, NECAB2, NECAP1, NECTIN1, NEDD1, NEDD4L, NEFH, NEFL, NEFM, NEGR1, NEK1, NELFA, NELFB, NEMF, NEO1, NES, NEU3, NEXN, NFASC, NFATC1, NFATC2, NFATC4, NFIA, NFIC, NFIX, NFRKB, NFX1, NGEF, NHERF1, NIBAN2, NIPBL, NISCH, NKAP, NLGN2, NMD3, NMT1, NOL4L, NOL9, NOLC1, NONO, NOP56, NOP58, NOS1, NOTCH2, NOVA1, NPDC1, NPEPPS, NPM1, NPTX1, NPY, NRBP1, NRBP2, NRCAM, NRSN2, NSF, NSFL1C, NSMF, NSUN2, NT5C, NTRK3, NUAK1, NUCKS1, NUDT3, NUDT9, NUFIP2, NUMA1, NUMBL, NUP153, NUP160, NUP214, NUP35, NUP62, NUP88, NUP98, OBSL1, ODF2, OGA, OPTN, OSBP, OSBP2, OSBPL10, OSBPL11, OSBPL1A, OSBPL3, OSMR, OSTF1, OSTM1, OTUB1, OTUD4, OTUD5, OTUD7A, OXR1, P2RX7, PABIR1, PABIR2, PACS1, PACS2, PACSIN1, PACSIN3, PADI2, PAFAH1B2, PAFAH1B3, PAK1, PAK3, PAK5, PAK6, PALLD, PALM, PALM2AKAP2, PALM3, PAM, PAM16, PANK2, PANK4, PARD3, PARD3B, PARD6A, PARN, PARP1, PARP4, PBRM1, PCBP1, PCDH1, PCDH7, PCDH8, PCDH9, PCDHGC5, PCK2, PCLO, PCM1, PCNT, PCSK1N, PCYT1B, PCYT2, PDCD4, PDE12, PDE1A, PDE1B, PDE1C, PDE4A, PDE4B, PDE4D, PDE7B, PDHA1, PDIA3, PDLIM2, PDLIM5, PDS5A, PDS5B, PDZD4, PEA15, PEAK1, PEBP1, PEX19, PEX5L, PFDN4, PFKFB2, PFKL, PFKM, PFKP, PGBD5, PGD, PGK1, PGLS, PGM1, PGM2L1, PGM3, PGM5, PGRMC1, PGRMC2, PHACTR1, PHACTR2, PHACTR3, PHACTR4, PHAF1, PHB1, PHB2, PHC3, PHF12, PHF2, PHF21A, PHF3, PHGDH, PHKA1, PHKA2, PHKB, PHLDB1, PHLPP1, PHRF1, PHYHIPL, PI4K2A, PI4KA, PIANP, PIEZO1, PIGZ, PIK3C2A, PIK3C3, PIK3R1, PIKFYVE, PIP4K2B, PIP4P1, PIP4P2, PIP5KL1, PITPNC1, PITPNM1, PITPNM2, PITPNM3, PKM, PKN1, PKN2, PKP2, PKP4, PLA2G4C, PLCB1, PLCB2, PLCD1, PLCD3, PLCG1, PLCH2, PLCL1, PLCL2, PLEC, PLEKHA5, PLEKHA6, PLEKHA7, PLEKHB1, PLEKHF2, PLEKHG3, PLEKHM2, PLIN1, PLP1, PLPBP, PLPPR2, PLPPR3, PLPPR4, PLXNB1, PLXNC1, PML, PNCK, PNKP, PNN, PNPLA2, PNPLA6, PNPO, POGZ, POLDIP3, POLR2A, POP1, POU3F4, PPA2, PPAN, PPDPF, PPFIA1, PPFIA2, PPFIA3, PPFIA4, PPFIBP1, PPFIBP2, PPHLN1, PPIA, PPID, PPIL4, PPM1H, PPM1J, PPME1, PPP1R11, PPP1R12A, PPP1R12B, PPP1R12C, PPP1R14A, PPP1R16B, PPP1R1B, PPP1R2, PPP1R3F, PPP1R3G, PPP1R9A, PPP1R9B, PPP3CA, PPP3CB, PPP6R3, PRAG1, PRAM1, PRDX2, PRDX5, PRDX6, PREX1, PRICKLE2, PRKAA2, PRKAB2, PRKACB, PRKAG2, PRKAR1A, PRKAR2A, PRKAR2B, PRKCA, PRKCB, PRKCD, PRKCE, PRKCG, PRKCI, PRKD1, PRKD3, PRKG1, PRKRA, PROX1, PRP4K, PRPF31, PRPS1, PRR12, PRRC2C, PRRT2, PRUNE2, PRXL2B, PSAT1, PSD, PSD3, PSEN2, PSMA2, PSMA5, PSMD1, PSMD2, PTBP2, PTGES3, PTGR1, PTK2, PTK2B, PTPN11, PTPN12, PTPN13, PTPN14, PTPN3, PTPN6, PTPN9, PTPRC, PTPRN2, PTPRR, PTPRU, PTPRZ1, PUM2, PURA, PURB, PUS1, PWP1, PWWP2A, PXN, PYCR3, PYGB, PYGO2, QDPR, R3HDM1, R3HDM2, RAB11B, RAB11FIP1, RAB11FIP2, RAB11FIP5, RAB12, RAB14, RAB3A, RAB3B, RAB3C, RAB3GAP1, RAB3GAP2, RAB3IP, RAB4B, RAB7A, RABEP1, RABL6, RAC1, RAD23A, RAF1, RALBP1, RALGAPA1, RALGAPB, RAMAC, RANBP1, RANBP10, RANBP2, RANBP3, RANGAP1, RAP1GAP, RAP1GAP2, RAP2A, RAP2B, RAPGEF1, RAPGEF2, RAPH1, RASAL1, RASAL2, RASGRF1, RASGRF2, RASIP1, RB1CC1, RBBP6, RBM10, RBM14, RBM15, RBM15B, RBM17, RBM25, RBM26, RBM4B, RBMX2, RBSN, RC3H1, RC3H2, RCAN1, RCSD1, RECQL5, RELCH, RELL2, REPS1, REPS2, RER1, RETREG2, RETREG3, RFC1, RFFL, RFTN1, RFTN2, RGL2, RGS12, RGS14, RGS6, RGS7, RGS7BP, RHOC, RHOT1, RIC1, RIC8A, RIMBP2, RIMS1, RIMS2, RIMS3, RIN1, RIN2, RIPK2, RIPOR1, RMDN3, RNF11, RNF146, RNF19A, RNF20, RNF34, ROBO1, ROCK2, RPAP1, RPH3A, RPL18A, RPLP0, RPLP1, RPLP2, RPRD2, RPS27, RPS3, RPS6KA2, RPS6KA3, RPS6KA4, RPS6KC1, RPTOR, RRAGC, RRAS2, RSF1, RSL1D1, RSRC2, RTN1, RTN3, RTN4, RUFY3, RUNDC3A, RUSC2, RYBP, RYR2, S100A13, S1PR1, SACM1L, SACS, SAMD12, SAMD14, SAMD4A, SAMD4B, SAMHD1, SARM1, SART1, SASH1, SATB2, SBF1, SCAF1, SCAMP2, SCAP, SCG2, SCN2A, SCRIB, SCYL1, SDSL, SEC16A, SEC22B, SEC23IP, SEC31A, SELENBP1, SENP3, SERINC1, SERPINB6, SESTD1, SETD1A, SETMAR, SEZ6L2, SF3B1, SFXN5, SGIP1, SGPP1, SGTB, SH2B1, SH2D3C, SH2D5, SH3BGRL, SH3BP1, SH3BP4, SH3BP5, SH3BP5L, SH3GLB2, SH3KBP1, SH3PXD2A, SH3PXD2B, SH3RF1, SHANK1, SHANK2, SHANK3, SHC3, SHROOM2, SHTN1, SIK2, SIK3, SIN3A, SIPA1L1, SIPA1L2, SIRT2, SKIC2, SLC12A4, SLC12A5, SLC12A6, SLC14A1, SLC15A2, SLC17A7, SLC1A2, SLC1A3, SLC20A2, SLC22A17, SLC23A2, SLC24A2, SLC25A11, SLC25A46, SLC25A5, SLC25A6, SLC2A11, SLC2A13, SLC2A3, SLC2A6, SLC35G2, SLC35H1, SLC39A10, SLC45A4, SLC4A10, SLC4A3, SLC4A4, SLC6A1, SLC6A15, SLC6A17, SLC7A14, SLC7A2, SLC8A2, SLC9A1, SLC9A9, SLCO2B1, SLK, SLTM, SMAP2, SMARCA1, SMARCA2, SMARCC2, SMCR8, SMG1, SMG8, SMG9, SMPD3, SNAP25, SNAP91, SND1, SNTA1, SNTB1, SNTB2, SNX1, SNX15, SNX16, SNX17, SNX2, SNX27, SNX3, SNX30, SNX4, SNX9, SOBP, SOD1, SON, SORBS1, SORBS2, SORBS3, SORT1, SOS1, SOWAHB, SOWAHD, SOX10, SP100, SPAG16, SPAG9, SPARCL1, SPAST, SPATA2, SPATA33, SPATC1L, SPATS2L, SPECC1, SPHK2, SPINDOC, SPIRE1, SPP1, SPTAN1, SPTB, SPTBN1, SPTBN4, SQSTM1, SRA1, SRC, SRCIN1, SRF, SRGAP2, SRGAP3, SRP72, SRPK2, SRRM1, SRRM2, SRRM4, SRRT, SRSF10, SRSF6, SRSF7, SRSF9, SSBP3, SSH1, SSH2, SSH3, SSRP1, SSX2IP, STAG2, STARD13, STAT1, STAT3, STIM2, STK11, STK32C, STK39, STMN1, STMN3, STON2, STRIP1, STRIP2, STRN, STRN3, STRN4, STT3B, STUB1, STUM, STX16, STX17, STX1A, STX1B, STX7, STXBP1, STXBP5, STXBP6, SUB1, SUCLA2, SUGP2, SUGT1, SUN2, SUPT20H, SV2A, SV2B, SYAP1, SYBU, SYN1, SYN2, SYN3, SYNDIG1, SYNE1, SYNGAP1, SYNGR3, SYNJ1, SYNJ2, SYNM, SYNPO, SYNPO2, SYNRG, SYP, SYT1, SYT11, SYT12, SYT17, SYT4, SYT7, SYT9, SYTL4, SZRD1, SZT2, TAB3, TACC1, TACC2, TAF12, TAF3, TAGLN2, TALDO1, TANC2, TAOK1, TAOK2, TARDBP, TARS1, TAX1BP1, TBC1D1, TBC1D10B, TBC1D15, TBC1D22A, TBC1D4, TBC1D9B, TBCB, TBCEL, TBCK, TBR1, TCEA1, TCF25, TCOF1, TCP1, TENM4, TERF2IP, TESPA1, TEX2, TFAP4, TFCP2, TFEB, TFIP11, TGFB1I1, TGOLN2, THEM6, THRAP3, THY1, TIAM1, TIAM2, TIGAR, TJAP1, TJP1, TJP2, TLE4, TLN1, TLN2, TMCC1, TMCC2, TMEM132A, TMEM151B, TMEM163, TMEM200C, TMEM230, TMEM245, TMEM25, TMEM266, TMEM63C, TMEM74B, TMEM87A, TMEM94, TMF1, TNC, TNIK, TNIP1, TNR, TNRC6C, TNS1, TNS2, TNS3, TOB1, TOM1, TOM1L2, TOMM70, TOP2B, TP53BP1, TP53BP2, TPD52, TPD52L1, TPD52L2, TPM3, TPMT, TPPP, TPPP3, TPRG1L, TPRN, TRAF4, TRAFD1, TRAPPC10, TRAPPC12, TRAPPC14, TRAPPC8, TRAPPC9, TRIM2, TRIM28, TRIM3, TRIM32, TRIM35, TRIM36, TRIM37, TRIM46, TRIM47, TRIO, TRIP12, TRIP6, TSC2, TSC22D4, TSPYL2, TTC28, TTC7B, TTC9, TTLL12, TTYH1, TTYH2, TTYH3, TUBA1A, TUBA1B, TUBA1C, TUBA8, TUBB, TUBB2A, TUBB2B, TUBB3, TUBB4B, TUBB8, TUSC2, TWF1, TYRO3, UBA1, UBAP1, UBAP2L, UBC, UBE2D3, UBE2O, UBE3C, UBE4B, UBR1, UBR2, UBR4, UBXN1, UBXN6, UCHL3, UFD1, UFL1, UGP2, ULK1, UNC13A, UNC13C, UNC5C, UNC79, UNC80, UNK, UQCRC2, URB1, USP11, USP24, USP32, USP43, USP47, USP5, USP7, USP8, USP9X, UTP20, UTRN, VAMP2, VAMP3, VAMP4, VCAN, VCL, VCP, VDAC1, VDAC2, VDAC3, VIM, VIPAS39, VIRMA, VMA12, VPS13C, VPS13D, VPS26A, VPS26B, VPS35, VPS39, VPS50, VPS52, VPS53, VSNL1, VWA5A, WAC, WASL, WDFY1, WDFY3, WDR1, WDR11, WDR17, WDR20, WDR44, WDR47, WDR48, WDR59, WDR7, WDR77, WDR81, WDTC1, WHRN, WIPF2, WIPF3, WNK1, WNK2, WTAP, WWC1, WWP1, XCR1, XK, XKR7, XRN2, YAP1, YEATS2, YKT6, YLPM1, YRDC, YTHDC1, YWHAB, YWHAE, YWHAQ, YWHAZ, ZBTB7A, ZC3H13, ZC3H18, ZC3H4, ZC3H7A, ZC3H7B, ZC3HAV1, ZC3HC1, ZDHHC5, ZEB2, ZFYVE19, ZFYVE26, ZHX2, ZMYND8, ZNF185, ZNF318, ZNF365, ZNF446, ZNF592, ZNF608, ZNF609, ZNF638, ZNF639, ZNF652, ZNF808, ZNRF2, ZRANB2, ZYX, ZZEF1
Column: NIHMS521577-supplement-2.xlsx-Page_1-Unnamed_4; NIHMS521577-supplement-2.xlsx-Page_3-Unnamed_2

Paper: PMC4014310 (part 1 of 2)
